Paper: PMC10905333
Source: Rummagene, which extracts columns of genes from supplementary tables. Genes are given as human symbols even where the study used another organism, and not in the table's order.

Column: CPR-57-e13560-s001.docx-1-Primers
Genes (17): BCL2L1, CASP8, CCL2, CDKN2A, EGFR, FOS, FOXO3, MMP2, MMP9, MTOR, SIRT1, SNAI1, SNAI2, TJP1, TWIST1, VEGFA, ZEB1

Column: CPR-57-e13560-s001.docx-2-Overlapped_genes
Genes (22): BCL2L1, CASP8, CCL2, CDKN2A, DAPK1, DIRAS3, DLC1, EGFR, FADD, FOS, FOXO3, IL24, ITGA6, ITGB4, MTOR, NAMPT, NRG1, PTK6, SIRT1, SPHK1, TP63, VEGFA
